Source: Rummagene, which extracts columns of genes from supplementary tables. Genes are given as human symbols even where the study used another organism, and not in the table's order.

Genes (32): BARX2 BRD8 C3 CAPN1 CD74 CFB CIAPIN1 COX7C COX8A CSF1R CYP2J2 DPP3 DSCAM ECHS1 FASTKD3 IL2RG KLC1 PACS1 PARP14 PLCG2 PLPP4 PPP3CA PRMT7 PTPN4 RASGRP2 RND3 SIGLEC14 SPATA2L SRF TMEM163 UBE2D2 ZIC3
Column: 12864_2025_Article_12231.nxml-Table_5-Unnamed_6

Genes (160): ADAT1 ADGRG2 ADK ADRA2A AKR1B10 ANLN APLF ARR3 B3GALT2 BARX2 BBS1 BRD8 BTBD3 C2orf81 C3 CAPN1 CCNT2 CD22 CD74 CDC23 CDH23 CDK10 CFB CHMP1A CHST6 CIAPIN1 CMIP CNRIP1 COQ9 COTL1 COX7C COX8A CPT2 CSF1R CYP2J2 DDX59 DNAJB14 DPP3 DSCAM ECHS1 EPDR1 ERLIN1 ERO1B ESF1 ETAA1 EXOC3 FAM186A FASTKD3 FBXO48 FGF13 FHIP2A FHL1 FOXL1 FUOM GABARAPL2 GAN GET1 GIN1 GPR137B GTF2IRD2B HMGXB3 IGSF5 IL2RG KIAA0513 KIF16B KIF20A KIRREL3 KLC1 KLF7 MAP3K19 MEIS1 METTL27 MIER1 MIPEP MRAS MTG1 MYOZ2 NDST1 NDUFAF5 NID1 NLRP12 NRG2 NRXN2 NUP98 OPN3 PACS1 PAOX PARP14 PCNX1 PCP4 PDF PECR PEG10 PFN3 PGBD4 PLCG2 PLPP4 POLR2A POLR2C PPP3CA PPP3R1 PRMT7 PTH2R PTK7 PTPN4 PURA PYGM R3HDM1 RAB3GAP1 RAMP1 RASGRP2 RBM14 RBM7 RGS14 RIN1 RND3 RPS25 RTL1 RYR2 SEL1L3 SETMAR SGCG SH2D4B SIGLEC14 SLC10A3 SLC22A6 SLC34A1 SLC35A4 SLC37A4 SLC6A6 SLC9A6 SNRPB2 SNTB2 SPATA2L SPEF1 SPIRE2 SRF SRRM5 TAT TEX55 TINF2 TMEM163 TMEM177 TMEM231 TNFRSF19 TRHR TRPM3 UBE2D2 UBE2F UBXN4 VPS4A VPS9D1 VSIR WDR11 WDR81 WWP2 ZFPM1 ZIC3 ZNF276 ZNF568
Column: 12864_2025_12231_MOESM3_ESM.xlsx-Table_S4_Genes_in_11_QTLs-Unnamed_8

Paper: PMC12809949
